Paper: PMC6714090
Gene lists read by software from the paper's tables and supplementary files (Rummagene). Names were converted to human gene symbols, whatever the organism studied; row order is not kept.

Column: 12943_2019_Article_1047.nxml--Molecule
Caption: RELA/p65 protein. TLR2 signaling induces NF-κβ RELA cytoplasmic ubiquitination and leads to degradation by SQSTM**1**  A Summary of Molecule Target Therapies in HCCCCR2CSF-1IL-6chemokine (C-C motif) ligand 26SSAOSTAT3CCRKCCL9/CCR1ENTPD2/CD39L1PD-L1IL-18/TLR2TGF-β/Axl/CXCL5cortisolCXCR2/CXCL1CXCL17CXCR6miRNA-21CD24LOXL2PD-L1/IL6/STAT3IL6/STAT3Keratin 19LSD1PD-1CTLA4TIM3Lnc-Tim3GITRICOSOX40LAG3
Genes (17): CCR2 CD24 CD274 CDK20 CSF1 CTLA4 CXCL17 CXCR6 HAVCR2 ICOS IL6 KDM1A LAG3 LOXL2 STAT3 TNFRSF18 TNFRSF4
